Paper: PMC9617616 (part 3 of 3)
Gene lists read by software from the paper's tables and supplementary files (Rummagene). Names were converted to human gene symbols, whatever the organism studied; row order is not kept.

Column: ns-JN-RM-0707-22-s13.xlsx-Fig_8B_SynGO_All_NSPs-PTZvsControl_All; ns-JN-RM-0707-22-s13.xlsx-Fig_8B_SynGO_All_NSPs-gene_hgnc_id; ns-JN-RM-0707-22-s13.xlsx-Fig_8B_SynGO_All_NSPs-gene_symbol
Genes (324): APBA2, HNRNPM, SCAMP1, YWHAE, ERC2, PTPRS, ATP1A3, SPTBN2, RPH3A, MAPK3, KPNA1, TNIK, GABRB2, SACM1L, CORO1A, GRIN1, COMT, ARF1, WASF1, CTNNB1, STX1B, PRKAR2B, NEFL, ARF4, CAMK2A, DLG2, ADD2, SV2B, PTK2B, NGEF, GRM5, ERC1, SNAP23, SYN2, RBMX, HNRNPD, CADM3, CPEB3, HNRNPK, CPLX1, HSPA8, DMD, GRK2, SYNE1, CADPS, ITPKA, YWHAG, EIF4G1, ADGRB1, MYO6, NDRG1, CADM1, PPP3CA, DMXL2, BSN, STAU1, PPP1R9A, DBN1, DLGAP4, ALDOC, NCS1, NRXN1, CHMP2B, CLSTN1, PFN2, CABP1, SRCIN1, ADGRL2, CYFIP1, PLS3, CLTC, PRKCB, PTPRD, BAIAP2, BCR, SYP, CPEB4, PICALM, NRCAM, ERBIN, RAB5A, NTRK2, ACTN2, SLC17A7, CTBP1, GABRB3, DBNL, NCAM1, PTPRA, HNRNPA2B1, PLCB1, SYT1, GNB5, CSNK2B, EPN1, SNAP91, TUBB, STAT3, SH3GL2, PTPRF, MAPK10, GIT2, DGKE, ANXA5, ARHGEF7, MTOR, RAB14, AP1G1, PUM1, UBE3A, CAMKV, ATP2B3, VAPA, SLC8A1, PAK1, DVL3, SNX1, APP, DNM2, HPCA, CACNB4, CANX, RAB7A, STXBP1, TUBA1A, DLG3, PIN1, ACTB, PRRT1, CHD4, MPP2, CAPRIN1, PPFIA3, ARF6, PTK2, DNM1L, GRIA1, SEMA4B, GABRA1, PLPPR4, PACSIN1, CRTC1, SYNJ1, SCG2, DNAJC6, BCAN, CSPG5, RAPGEF4, DLGAP1, NSF, GRIA4, PSD2, ATP2B2, GRM3, AP2M1, DLGAP2, ARL8B, ADD3, CACNB1, HIP1, VAMP2, NF1, DIAPH1, NEDD4, CACNA2D1, DAG1, ACTR3, WNK1, GABBR1, CNTN1, ADD1, IQSEC2, YWHAZ, EPHA4, CUL3, EIF4A3, GPHN, SPARCL1, NPTX1, GAPDH, SNAP29, DNM3, SV2A, FLNA, PTPRZ1, EPS8, TUBB2B, CNKSR2, SCAMP5, ABR, VAMP4, STXBP5L, WASF3, PPP3R1, ITGB1, RPS6, CRK, GRIA2, DPYSL2, MARK2, KCNAB2, AAK1, ACTG1, SFPQ, NAPA, VCP, NRXN3, FARP1, SYN1, CNN3, AP2B1, SORT1, BIN1, FXR1, CLPTM1, SLC8A2, PPP1R9B, EEF2, STXBP3, IQSEC1, EHD1, WASL, ARHGEF9, CAMK2B, NAPB, TRIO, NPTN, PRKCA, CAMK4, MYO5A, CPEB2, LIN7C, CDK5, APOE, NPTXR, SLC6A1, SIPA1L1, SCN2A, PPP3CB, ACTN1, SLC1A2, PPP1R1B, PFN1, NEFM, UNC13A, PIP5K1C, NDRG2, RAB11B, SNAP25, ROCK2, SCN1A, ELAVL1, SPTAN1, DLG1, ARL6IP5, GRIN2A, GSK3B, NPTX2, GRIN2B, ARHGEF2, SHANK2, CAPZB, ADGRL3, RTN4, PCLO, FLOT1, CALB1, DLG4, CDH2, ADGRL1, GIT1, PLCG1, PRKAR1B, SKP1, AMPH, NCKAP1, AKAP12, MECP2, STX1A, APBB1, GUCY1B1, PAFAH1B1, DYNLL2, CALD1, PAK3, FXR2, GABRA2, PENK, SLC2A3, SYNGR1, VPS35, SDCBP, AP3D1, CACNB2, ITPR1, SYNPO, SLC6A17, RAB3A, GRIPAP1, EPS15, CTNND2, HNRNPU, CTNNA2, SYNGAP1, NBEA, SPTBN1, DNM1, PRKAR2A, SNAP47, PLXNA4, CPLX2, SGIP1, PRKCG, CTNND1, PAK2, MYH10, CNTN2, MADD, CRKL, STX12, CDKL5, HIP1R, SYT11, CASK

Column: ns-JN-RM-0707-22-s11.xlsx-Figure_8A_All_NSPs-Symbol
Genes (1869): ANKMY2, VAT1, PSMC6, CHD4, AP3M2, FMOD, BTBD8, ALDH5A1, OGDHL, RPL30, IDH1, EIF3H, CETN2, CDC42BPB, CROT, PRKCG, TPP2, PRPF19, CAMK2A, CAPNS1, CLMB, MAT2A, ARPP19, CLPTM1, SLC4A8, GCN1, PCDH1, ABHD12, ATP6V1C1, CSDE1, GBF1, PSMB1, SUCLA2, GOLGB1, HAGH, MAP2K1, TFRC, RANGAP1, HMGCS1, RHEB, SLC27A1, SEPTIN4, FKBP8, TAOK1, COPB2, RPL10, NUDT3, TNS1, CMPK1, LSM4, PLIN3, EIF3I, H2BC17, NDUFS1, SLC12A5, TJP1, PUM1, ATP2B2, CSRP1, GPD1, SPR, CCT6A, ME1, ABHD4, DNM1L, EIF3A, RAB1B, STMN1, PFN1, CD47, CNDP2, PLIN4, SFXN5, UROD, PHYHIPL, NOTCH1, NMT1, GRHPR, PRKAR2A, PPP2CB, RAD21, ADH5, PGM1, STOM, DLD, BSG, NCS1, GNB2, GLG1, PHLPP1, PGK1, CAMSAP2, PCP4, SHMT2, CORO1A, SEC31A, BANF1, NDUFA6, CACNB1, AHSA1, PENK, SAR1B, MTOR, CTSD, ADAR, SLC25A22, TRA2A, SPIN1, CTSB, UBE4B, FETUB, GABRB3, DDX19A, GTF2B, EMD, SERPINH1, KLHDC7A, PLEKHB1, MTARC2, ACTA2, PARK7, EIF4A1, TUBB4A, MYH14, UBE2Z, MYO6, UGT1A1, ZFR, PON2, NRXN1, CHMP4B, DNAJA4, JPT1, PYGM, PCDH10, PSMC3, ARCN1, UBXN1, GAPDH, SCG5, KHSRP, NSDHL, SFPQ, PFDN2, LUC7L2, IRF2BPL, CFAP36, PTK2, ABCA1, HNRNPF, DDX3X, RAB6A, AHCYL1, H1-2, ABTB3, ESD, PEX5L, SCG2, RPS19, LRRC8A, NCKAP1, RTN1, VAPA, DNAJC3, SEC23B, SCAMP5, MYL9, ARF3, DDX17, GLUL, CRACDL, GOLGA2, CCDC6, EEF1D, EMC7, ACSS2, NAPA, AP1B1, ECI1, CADM1, HK1, CBR1, GLYR1, STARD7, FASN, RPS4Y1, SERPINB6, CDKN1B, ACYP2, RPL23, ACO2, TUBG1, SGTA, CYC1, FABP5, PDE4A, SLC25A4, DNAJA1, ARFIP1, ZMAT2, GSTM1, CORO2B, SDHA, RAPGEF2, HNRNPK, FGB, CAV1, PSMD1, EIF3L, GNAI3, DHX36, CCT3, TUBB4B, ELAVL1, RARS1, COPB1, NRXN2, SERPINA1, HSD11B1, BRSK2, PPP2R2A, RTN4, IMPDH2, ZFYVE21, ACAT2, DARS1, PLPPR4, UBE2V1, BCKDK, ARHGDIA, BCAN, CCT7, ETNPPL, CISD1, H2BC11, ACSF2, SUCLG2, WASF1, NEK7, MSI2, VCP, NDUFC2, EEF1A2, CALR, ADHFE1, PLPBP, PRDX6, F2, GNAS, CRK, ATP1B1, ARMCX6, PRKAR2B, HPCAL4, GAS7, PTPRF, MADD, FKBP2, SCAMP1, UGT1A4, SMAP2, EEF1A1, PPP3CB, PRRC2C, MGLL, MARS1, TARDBP, ERLIN2, MAOB, ITPA, CAND1, NEFL, EXOC7, NAP1L4, PPIB, AMT, NBEA, HPRT1, GSN, PSMD3, RNH1, SNAP91, ITGAV, SACM1L, CDK17, ACSL3, MAPK9, RPS28, SYP, HNRNPU, PFKM, TFG, RPL17, ALDH7A1, AHNAK, HLA-A, PSAT1, CYB5B, SEPTIN6, HSD17B4, SMARCA4, GDI2, EHD1, DNPEP, SNAP47, CACNB2, TPM3, LUC7L, FN3KRP, TRA2B, BIN1, SLC12A2, CD81, SLC25A12, TST, SCN2B, PABPN1, MTSS2, SH3GL2, ARID1A, NSF, ATRX, ARF5, KARS1, PICALM, DDX19B, AK3, ATP5F1D, GIT1, PDHB, PSPH, EHD4, FERMT2, CORO1B, PRKAB2, SYN1, GALK1, NAPG, PRXL2A, NCDN, DIAPH1, AP2A1, BZW1, NDRG3, DPP10, GRIA2, SIK3, RBBP9, REST, PCMTD1, SNAP25, KLC1, ACBD3, EPB41L3, UQCRQ, LMBRD2, MTCH2, PLTP, PRDX5, RBM22, BLVRA, VBP1, PDCD6IP, CD200, RAPGEF3, THOP1, CUL3, SNW1, ACLY, IQSEC1, PLXNB1, FAM131B, APOA4, RAP1B, ITIH4, UNC13A, HDGF, MESD, CAMK2G, APLP2, PLA2G7, RHOA, ATP2B1, MVK, IDH3A, CCT8, GLOD4, ARHGAP1, CCT2, SYT11, SRPK2, HSPA12B, PDE1B, GJA1, ARHGAP5, GABARAPL2, DDX1, MTCL3, FNBP1, VPS26A, LRRFIP1, SMC1A, EPS15, COPE, AMPH, PPP1R2, U2AF2, RRAGB, PTK2B, AGT, TPI1, C11orf58, NUB1, PSMA7, VAPB, UGT1A3, ATP6V0A1, MIF, CPE, SMARCC2, TAGLN2, COX4I1, IPO7, ENAH, LONP1, PSMD8, SERPINA3, EEF1G, PRPS1, SEPTIN9, NDUFB10, CNTNAP1, GART, TGM2, ATP2A2, TRIM2, CLIP1, MEGF10, TSC22D4, PSMC2, RTN3, SLC17A7, SASH1, ACADL, PSMD4, FABP7, FN1, CCDC88A, NUP98, LDHA, SOAT1, MYH11, MAPK8, CLDN10, KIAA0513, WBP11, NDUFAB1, ERC1, UBA2, TUBA1C, PLCB1, PCLO, CTNNA2, TMEM263, TLN2, PHYHIP, KNG1, G3BP2, STUB1, ATP6V1H, ATL1, DLGAP2, AKR1B1, PRKAR1A, ACTR1A, ELOVL5, ACTG2, ECHS1, ITGB1, EPS8, TUFM, PDCD4, NDUFA7, RPL24, STXBP6, NDUFS4, COPS3, TTYH3, TUBB3, RBP1, FGF12, RBM14, PCM1, RPS15A, HNRNPA0, HYOU1, PAPSS1, EIF2S1, ATP6V1D, ARFGAP2, GABBR1, PRDX1, BAG6, CHMP1A, CDC42EP1, CST3, PPM1A, PSMC1, AHSG, SAFB, TOLLIP, GPRC5B, GPS1, NDUFS8, RALA, ISCU, HP, MAPK3, KIF2A, UCHL1, CNOT12, SLC7A14, NDRG2, ATXN10, EPHX1, PPP1R1B, STX1B, ENO3, ADD2, NDUFA9, NRF1, CA2, CSTF2T, MEF2D, HARS1, EIF3B, NTRK2, PUF60, FLNB, KPNA6, PTGDS, ACOX1, ABCF2, EIF4A2, DDX39B, ARPC3, SGTB, ATP5IF1, CADM2, GC, UBR4, PDIA4, EIF3D, CADM3, PLCG1, TXNDC15, ERI3, ARL2, H2BC3, CHMP2A, CNKSR2, DCTN2, GATAD2B, WDR47, ARHGEF9, VIM, ELOC, ALDH4A1, ENO2, USP47, SORT1, MYEF2, CPNE1, TACC1, RAB3C, CAMK4, EPRS1, TM9SF2, FLNA, MAPK8IP3, UFD1, RUFY3, DDX6, ERBIN, ADGRL1, GMPS, EPN1, ACTN4, PHYH, BAG3, RBM39, PSD3, EPB41L2, TUBA1A, PALMD, RPH3A, PTPRA, SCRN1, CLASP2, RAB5B, CAPZB, FBL, KIF5B, H1-0, PRPF8, CTBP1, EEF2, RHOB, DSTN, CPEB4, ARAF, PPP1CB, AAK1, GFAP, MAPRE1, ANXA1, GRM3, USP5, SEC61B, CDK5, SRSF2, C1orf198, RPL19, SYNJ1, PPFIBP1, DHX15, PFKP, ABCB1, ADI1, ACTR3B, DPYSL2, DDX5, RPL4, RPL13, ABAT, ADCYAP1R1, MLF2, PFKL, ACTBL2, ROCK2, RAP2B, PHGDH, EEA1, HSPA4L, ALDH9A1, BCAS1, PITPNM2, GNA13, TMX3, HSPA9, EIF4A3, UBL7, TOM1, RRAGA, SMC3, PSMD12, PEX14, PYGB, MYL6, DBN1, UGP2, GNAL, CPLX2, GABRA2, ACTR1B, ARF4, ACSBG1, PRPS1L1, SCN3A, PSMD11, NIBAN1, L1CAM, ANXA6, RAC1, TRAPPC2L, EIF4G3, SUGT1, ATP2A1, COX7A2, TRIM9, FKBP1A, NELL2, ECH1, MAP7D2, ADPRH, PEA15, GRK2, CCDC124, RAP1A, VAMP3, PGP, SLC24A2, BMPR2, TIMM13, RASGRF1, USP54, SLC44A1, AGPAT3, HERC1, UBE2H, IMPACT, BSN, UQCRC2, MAP1A, TSPAN7, COPS4, CACNB3, ATP1A2, BMPR1A, AKR1A1, ELP3, LGALS3BP, GLUD1, HSP90AB1, CUL2, CLTB, EPHX2, ARHGEF12, PAK3, MAPRE3, APBB1, ENO1, TF, SF3A1, PPM1B, PFN2, TOMM34, PSME3, PCNA, ARHGAP32, SEPTIN11, KIF1B, DHX9, LNPK, NFIB, DMTN, ICAM5, RNF14, BPHL, RB1CC1, CDC42EP4, IPCEF1, OGT, BDH1, HMOX2, MAP2, IK, ACSL6, OXCT1, DNAJB11, YWHAB, VPS37B, CP, GRIA4, PACS1, PPP2CA, PITPNB, PABPC4, OPA1, SARS1, HNRNPR, CLSTN1, CUL1, CWC22, CYP46A1, CYRIB, NDUFA3, GPRIN1, HEPACAM, PPP1R9A, TSG101, BCR, MYH10, DAAM2, HTRA1, ATP6V1E1, PBXIP1, PSMB7, NUDC, FOXO1, CHST2, RBFOX1, TAGLN, CPEB3, NF1, CLASP1, SPTBN1, RAP1GDS1, TMX2, FUBP1, GSTM3, FARP1, NHERF1, KPNB1, RBBP7, SPON1, SNRPB2, ERMN, GNPDA2, TRAP1, STXBP3, GLS, CCDC47, GSTP1, GRIN2B, DMXL2, RNPS1, VCPIP1, WARS1, HIP1R, SLC39A12, MYO18A, S1PR1, RBMX, DCTN1, CUEDC2, KHDRBS3, WASF3, PC, YWHAZ, RAPGEF4, ST13, HINT1, KHDRBS2, CAMKK1, ACADVL, PAFAH1B1, TMED4, MBNL2, ACTA1, ATP6V1F, KGD4, MLC1, HIP1, NARS1, RBBP4, ADD1, SNX1, ALDOA, PRNP, MAPK1, PDK2, UBQLN2, EZR, METAP1, CDC5L, HADH, SNAP29, MSN, SDF2, THBD, NCAM1, ACO1, PREX2, ATP6V1G2, CANX, GSTK1, BPNT1, SEMA4A, TEX15, SLC4A10, NDUFS2, GIT2, RIPOR1, SCN2A, LY6H, PAK1, PPP2R5D, IVD, LIMA1, CALU, LRP1, NIBAN2, RAB12, RHOC, TLN1, CAB39, RAD23B, CHGB, NCEH1, COMT, TFIP11, SNX2, JCAD, FAM3C, WDR1, PPP1R7, DBT, PSMB5, STAM, EIF5A2, RPS11, GNAZ, PGM2L1, GPD1L, HDAC2, ATP5MK, SND1, H4C9, ATP5F1B, SLC2A1, IPO5, YBX1, GRM5, IDE, STX12, SNRPD3, MTDH, MID1IP1, HNRNPA2B1, GRIN2A, HSPA2, TOM1L2, H2BC12, STX1A, YWHAG, DKK3, HSD17B12, OXR1, PSMD2, SLC8A2, RPLP0, KBTBD11, PGAM1, CYFIP2, LAMP1, ARHGEF17, TWF2, TPD52L2, WBP2, NFIX, RWDD1, NAPB, ALDH6A1, BUB3, SYNGR1, TUBB2B, ARFGEF3, PDCD5, SEZ6L2, SYNGAP1, PSMB2, DCTN6, ATP6V0C, HSPBP1, ARPC2, ARL1, TECR, ATP1B2, HNRNPUL2, NDRG1, CSPG5, WNK2, GABRB2, CPLX1, PLXNA2, EDNRB, CRTC1, HSD17B11, GSPT2, AKT2, DLG2, HSBP1, MAP1LC3A, ACTC1, DDT, STRAP, MAP7D1, AK5, LIN7C, STAU1, SEC63, GRIPAP1, ATP8A1, ASS1, KIAA1191, ACAA1, HADHA, TSPAN31, GPHN, ALDH1A1, GPC1, SRM, TMED2, PSMC4, SYNPO, GPR158, ASNS, SNPH, GOT1, FMNL2, ALB, CKAP5, TSC22D2, ELMO2, NFS1, APOH, TPR, GPX4, RABEP1, GNG2, EIF4H, NECAP2, POR, RLBP1, DYNC1LI2, NPTX1, TMOD2, SLC8A1, SWI5, BCKDHA, GAB1, TJP2, CLMN, MYL12B, C12orf57, MAP1B, SEPTIN7, PPP2R1A, GNPDA1, PSIP1, GTF2I, EMC10, SUPT16H, TRIM28, GNA11, GRIN1, MPC1, BTF3, CNN3, PIP5K1C, HSP90B1, SCP2, PPP1R9B, PAK2, SNRPN, ACSL4, NDUFA2, PTPN11, FGFR3, SQSTM1, DBNL, PIP4K2B, ETFA, GPT2, CHMP5, UCHL5, VDAC2, TBCA, SERPINE2, ATP2B4, RAB7A, STRN3, PLEC, TOP2B, PDXDC1, TUBB, PIN1, CSNK1D, ANXA2, RNMT, PDXK, FGFR2, SEC62, SUCLG1, SDCBP, UBQLN1, C3, CTTNBP2NL, CMTM5, PTPRS, VPS26B, TOMM70, HTATSF1, ITPR1, ITPKA, YKT6, CRMP1, MAPT, RANBP9, COPA, IGSF5, DLAT, GHITM, REEP5, NEO1, DAAM1, APOD, PSMB4, CPT1A, GNAQ, STRN, GANAB, PREX1, WDR45, RAB11B, LRPAP1, CAMKV, HSPH1, PDE4B, ARL8B, NUCLEOLIN, NECAP1, QKI, CEP170B, RAB1A, NUDCD3, EIF1AY, LMAN1, KCNAB2, EFHD2, RPL35A, EIF5A, SDC4, YWHAH, DOCK4, KIF5C, THBS4, MECP2, NCKIPSD, MRTFB, GNA12, CFH, TMEM132A, PNP, DLG1, PEBP1, ACOT7, HSPA12A, SMU1, PAFAH1B2, FGFR1, BCAP31, CHCHD2, RPL13A, MATR3, SF3A3, RAB14, PRPF6, PPM1E, TSR2, CLIP2, SIPA1L1, SEMA7A, UBE2N, CTNND2, CPNE5, GNA14, RPS14, FAM107A, GPM6A, NDUFB9, FADS1, UGT1A6, ASTN1, TCP1, SEPTIN2, STIP1, DDX46, GNL1, ACTN1, TOMM40, CACNA2D1, SYT1, MINK1, RASSF2, GSPT1, NCAM2, LANCL1, SRSF1, GDE1, EIF3F, DYNC1H1, PSMA3, SLC7A2, SEC14L2, MAP6, ARF1, MFGE8, FDFT1, AP1G1, RPS18, IDH3G, GAPVD1, HDAC11, UPF1, CDKL5, ADD3, PPP5C, APLP1, LRRC47, ACSL1, DLGAP4, VTA1, CKB, ATP5MJ, PSMD7, PGD, SDHB, ROCK1, PREPL, ACTR3, DYNLRB1, PXN, GNB1, ATP5F1C, SEPTIN3, SUPT5H, ADRM1, TXNRD1, TRIO, DLST, PPP3R1, BPNT2, PCSK2, TAGLN3, HSPA4, ATP6V0D1, EIF4G2, IMPA1, RPL3, TXNL1, GNB5, AP3D1, ADK, SV2A, SUPT6H, TIAL1, EFTUD2, FOXO3, KHDRBS1, ACSS1, RTCB, GLRX2, SNRNP200, RPL28, GPM6B, NPTXR, COX5A, ALDH2, NRCAM, IMMT, RAB2B, GLDC, OPLAH, GOT2, SPCS1, DGKE, SGIP1, RAD23A, SLC4A4, SUB1, H2BC18, RALB, OLA1, CIT, UBL5, PDIA6, HACD3, MDH2, ATP5MF, ITGB8, PPP1R12A, CYRIA, UBTF, ACADM, WIPI2, TMED10, RPS21, GABRA1, VAMP2, NMT2, CAST, CDC37, CDH5, DNAJB4, HSPA5, FKBP5, ADGRL2, SPIRE1, GET3, STAT3, NDUFS7, R3HDM2, RNF181, MPP2, RABGAP1, ATP6V1B1, STT3B, ANK3, APOA2, CAT, HNRNPC, AP3B2, COPS6, ATXN2, LCMT1, NDUFA12, SBDS, AMPD3, ALCAM, MIA3, NME2, GRB2, SMARCA5, LNPEP, TMOD3, LIMCH1, GDA, EMC3, SORBS2, ATL2, AK1, MFAP3L, GPI, ZNF638, ERP44, CAMK2B, MAPK10, RASGRP1, AMOT, AKR7A2, MTMR3, CYFIP1, CAP1, ATP6V1A, LASP1, TAMALIN, SLC6A1, MANF, SIRPA, CYCS, DDI2, ACYP1, HSPD1, SEC16A, DECR1, SEC22B, SRI, SLC3A2, CAMK2N1, FGA, DDB1, PSAP, IQSEC2, PABPC1, PDCD6, GUCY1B1, HM13, RAB6B, WNK1, DYNLL1, TNIK, CS, VGF, FKBP10, SPAG9, PSMA1, HPCAL1, VDAC3, TUBB2A, HNRNPH2, UBE3A, GNAI1, SLC2A3, DDX3Y, PI4K2A, KIF3C, ALDH1L1, VAMP4, SMARCE1, H2BC15, TCEA1, SYNCRIP, ATP5F1A, HSPA1L, AK2, PRKACB, COTL1, CTNNB1, AGL, PSMD13, KIF3A, EMC8, ATP2B3, MYL12A, CTNNA1, USP14, CDIPT, ALDOC, HP1BP3, UQCRB, LDHB, RPS24, CCT4, PHB2, CLIC4, ATP6V1G1, SEC23A, CAVIN1, TUBA1B, NME1, VPS28, CLU, COQ9, EIF4G1, HNRNPL, USP9X, RAPGEF6, LETM1, APBA2, VWF, SLC1A3, CPEB2, LTA4H, HSPA8, DNM2, UBQLN4, ANKRD17, EPN2, SLC1A4, PSMD14, OGDH, TCEAL5, NCALD, RBM3, GPD2, SPARCL1, IQGAP1, OCIAD1, AP2A2, ACTB, PSMF1, TSC22D1, CYTH2, RAB2A, EIF5, YIPF3, CD151, DNAJC7, APP, PPA1, NPM1, BAIAP2, GNG12, ZBED5, ERC2, PSMA4, PRPS2, ABR, GGACT, CNTN1, AP2M1, ATP5PO, VCL, UBXN4, PTPMT1, PSMB3, DCLK1, GDI1, FKBP3, YWHAE, LGALS1, CRYM, XIAP, SRGAP3, SLC25A18, NDUFV1, UBE2K, PSD2, SPTBN4, SPAG7, REEP1, PA2G4, ATP5MG, CDV3, DVL3, AP2S1, MAP1LC3B, GPT, PKM, NAP1L1, MLLT11, MDH1, KIF5A, VPS35, SF3B1, SUN2, SNRPD2, IGFBP5, POLDIP3, SRCIN1, GNAI2, PLXDC2, PDE2A, SKP1, HDHD2, PDLIM5, KLC2, TUBB6, LANCL2, SAE1, TOMM6, DNAJA2, DOCK3, PDIA3, CPNE6, SPTAN1, SHANK2, PDCD10, DDAH1, STXBP5L, KIDINS220, VWA5A, PITPNA, CAP2, FAM219A, ADCY2, GATM, KIF21A, VSNL1, FTH1, PDP1, CHCHD10, RASAL2, RACK1, MYO5A, CLTC, PRKAR1B, PPP3CA, PLXNA4, HECTD1, RUVBL2, PAICS, ACBD5, CACYBP, SNAP23, PNN, SLC39A10, TOP1, PHACTR1, TCEAL6, NUCB1, SULT4A1, AKAP12, MARK3, CHMP1B, PIP4K2C, IPO4, ARL8A, AMOTL1, TKT, G3BP1, UBE2O, YWHAQ, ACAP2, RCN2, CHL1, ARHGEF2, HADHB, DYNLL2, ACTN2, GSTM5, RDX, SLC25A11, FUBP3, TALDO1, ANXA5, SLC1A2, QDPR, DPYSL4, RBM8A, TUBG2, LMNA, SERBP1, BCAS3, DEK, DMD, RPL18A, PLP1, PPIA, CRKL, PCDHGC3, BRSK1, ATP5PD, EPB41L1, CLUH, NFIA, API5, FBXL16, CCT6B, COA3, COX6A1, HNRNPD, NUFIP2, NONO, SSB, SLC20A1, PSPC1, HK2, ATP1A3, CELF2, EHD3, ANXA11, DDX42, ABCD3, SEPTIN5, RNF20, FH, NAP1L5, KIFBP, TBR1, CHMP2B, ADGRL3, ARF6, CAPN2, MERTK, DNAJB6, SEMA4B, ARHGAP26, FXR1, SON, CAVIN2, DNM1, ENDOD1, THRAP3, CIRBP, TMED9, PADI2, EPDR1, EIF3G, ACAT1, H2BC26, MTCH1, SDF4, FKBP4, CFL1, USP4, INPP4A, RAB5A, M6PR, ARK2N, SV2B, SLC25A3, CSNK1A1, CCDC25, RPL27, KIF1A, PSMD9, CMIP, CACNB4, CTNND1, HNRNPM, CRYAB, FXR2, STXBP1, DHRS1, GARS1, BLTP3B, DBI, LRPPRC, TUBA4A, RAB18, MAP2K7, ATP1A1, PREP, RAB3A, FLOT1, SYT5, CDH2, CADPS, DIRAS2, PI4KA, RAB21, CNTN2, RYR2, XPO7, NDRG4, PSMC5, ALDH3A2, USP7, B2M, RPS16, AHCYL2, DLG3, EMC1, OAT, HGS, ATXN2L, PPFIA3, ADGRB1, RNF214, ACOT11, ATP5PF, NGEF, NFIC, PRKCB, IL18, DRG1, PCDH7, ACTR2, ALG2, USO1, GNAO1, TPP1, UBA1, ETFB, MARK2, NDUFA10, NUMA1, P4HB, GLO1, HNRNPH1, NUDT21, TPT1, CKM, PLS3, DOCK9, TNPO1, GDAP1L1, SNRPB, PTPRZ1, PCBP1, JAM2, AARS1, IDH3B, APOA1, ATP2C1, DLGAP1, ILF3, MAP4, KPNA1, JUP, MPC2, CCT5, ERH, ACTG1, PPM1H, IDH2, ECI2, WDR7, ATP9A, EIF2A, HDAC1, PCYOX1, ASRGL1, PRP4K, ARHGEF7, RPS3, CALB1, CSNK2B, OSBPL1A, NENF, GJB6, G6PD, RANBP3, VCAM1, ABHD3, PSMA2, SLC9A6, CD9, SMARCA2, IFITM3, RAB11A, YARS1, EEF1B2, LAP3, ACAA2, SORBS1, RPS9, UBL4A, CAPRIN1, PRPF31, UBE2V2, PGRMC1, KCNJ10, SLC20A2, COBLL1, SETD7, PPME1, RAP1GAP2, ATP6AP1, EIF3E, NPEPPS, HDLBP, S100A16, DNM3, MYH9, ABCF3, CBL, NACA, EMC2, CAMK2D, SF3B2, SLC25A5, TTYH1, CPSF6, RAB5C, PDHA1, CYP51A1, ANXA7, ENSA, CSE1L, MFAP1, APPL2, GRIA1, EPHA4, LRP4, ATP5PB, CFL2, SYNE1, NAA15, SRP68, PACSIN1, DLG4, ILK, BCLAF1, NPTX2, APOE, ATP6V1B2, SLC6A17, PPA2, CASK, ARL6IP5, AQP4, DNAJC6, CLDN11, RAP1GAP, FGG, UQCRC1, DAG1, PRICKLE2, RPS6, RBFOX2, CAB39L, S100B, CLINT1, TWF1, HUWE1, NDUFA13, HPCA, HSP90AA1, SAR1A, H2BC5, TNS3, SPTBN2, APMAP, DPYSL3, SYN2, RPL5, UTRN, TAX1BP1, SCN1A, PCBP2, GFPT1, DTNA, PRKCA, PDE1A, CNTFR, GSK3B, PSMA5, CTSA, APC, CNP, PPID, SEPTIN8, ABHD16A, AIMP1, CSNK1E

Column: ns-JN-RM-0707-22-s18.xlsx-IPA_Upstream_26SProteasome-Unnamed_1
Genes (31): PSMB3, GRIA1, ATP6V1D, VIM, UBE2H, PSAP, ADRM1, CTSB, GRIN1, TGM2, PRKCA, FOXO1, ATP6V1H, CTSD, BAG3, SQSTM1, PSMC4, MAP1LC3B, HSBP1, PSMC2, WBP2, CDKN1B, CTSA, GFAP, PSMB5, S1PR1, PPP2CA, NOTCH1, PRNP, LAMP1, PSMD2
